Paper: PMC4912220
Source: Rummagene, which extracts columns of genes from supplementary tables. Genes are given as human symbols even where the study used another organism, and not in the table's order.

Column: v1.xml-Table_3-Gene
Genes (20): NCAN SH2B1 TMEM18 APOA5 LPL FTO MC4R LIPC TRIB1 GRIN3A PCSK9 LIPG APOB MTCH2 GCKR NEGR1 GALNT2 ABCA1 B4GALT4 KCTD15
